Source: Rummagene, which extracts columns of genes from supplementary tables. Genes are given as human symbols even where the study used another organism, and not in the table's order.

Genes (1011): A2ML1 AARS1 AARS2 ABCA4 ABCB7 ABCC6 ABCC8 ABCD1 ABHD12 ABL1 ACAD8 ACAD9 ACADM ACADS ACADVL ACAT1 ACE ACTA1 ACTA2 ACTB ACTG1 ACTN4 ACVR1 ACVR2B ACVRL1 ACY1 ADA ADA2 ADAMTS2 ADAMTSL4 ADAR ADCY1 ADD1 ADGRV1 AFG3L2 AGK AGL AGPAT2 AGT AGTR1 AGTR2 AHI1 AIFM1 AIPL1 AK2 ALAD ALDH18A1 ALDH3A2 ALDOB ALMS1 ALS2 AMPD1 AMPD2 ANK3 ANO10 ANO5 ANOS1 AP2S1 AP3B1 AP4B1 AP4E1 AP4M1 AP4S1 AP5Z1 APC APOA1 APPL1 APTX AR ARFGEF2 ARG1 ARHGAP31 ARHGEF9 ARID1A ARID1B ARL6 ARSA ARTN ARX ASL ASPH ASS1 ATAD3A ATM ATP13A2 ATP1A3 ATP2A2 ATP2B2 ATP2B4 ATP5F1E ATP6V0A4 ATP6V1B1 ATP7A ATP7B ATPAF2 ATRX AUH B3GAT3 B3GLCT BACE2 BAP1 BBS1 BBS10 BBS12 BBS2 BCKDHA BCKDHB BCS1L BDP1 BEAN1 BEST1 BHLHA9 BICD2 BLK BLM BMP1 BMPR1A BMPR1B BMPR2 BRAF BRCA1 BRCA2 BRIP1 BSCL2 BSND BTD BTK C19orf12 C1QTNF5 C3 CA4 CABP2 CACNA1A CACNA1C CACNA1F CACNA1G CACNB2 CACNB4 CALM1 CALM2 CALM3 CANT1 CAPN3 CASR CAV1 CAV3 CAVIN4 CBL CBS CC2D2A CCDC50 CCDC88C CCM2 CD164 CD46 CDC14A CDH1 CDH23 CDHR1 CDK4 CDKL5 CDKN1B CDKN2A CEL CEP250 CEP290 CEP78 CERKL CFAP410 CFB CFC1 CFH CFHR1 CFHR3 CFHR5 CFI CFL2 CFTR CHD7 CHEK2 CHM CHMP2B CHRM2 CHRNE CHST14 CHST3 CISD2 CITED2 CLCN1 CLDN14 CLIC2 CLIC5 CLN3 CLN5 CLN6 CLN8 CLRN1 CNBP CNGA1 CNGA3 CNGB1 CNGB3 CNTNAP2 COA5 COA6 COCH COG2 COL10A1 COL11A1 COL1A1 COL1A2 COL2A1 COL3A1 COL4A3 COL4A4 COL4A5 COL4A6 COL5A1 COL5A2 COL6A1 COL6A2 COL6A3 COL7A1 COL9A1 COL9A2 COL9A3 COQ2 COQ8A COQ9 COX10 COX15 COX6B1 CPLANE1 CPOX CPT1A CPT1C CPT2 CRB1 CREBBP CRELD1 CRIPTO CRTAP CRX CSPP1 CSTB CTNNA3 CTSD CTSF CTSK CWC27 CYP11B2 CYP1B1 CYP27A1 DARS2 DCDC2 DCTN1 DCX DDB2 DDHD1 DDHD2 DES DGUOK DHCR7 DHODH DIAPH1 DICER1 DKC1 DLD DLL4 DMD DMXL2 DNAJB2 DNAJB6 DNAJC19 DNAJC5 DNMT1 DNMT3B DOCK6 DOLK DSC2 DSP DSPP DVL1 DYRK1A DYSF ECE1 EDA EDARADD EDN3 EDNRA EDNRB EEF2 EFEMP2 EHMT1 EIF2B5 EIF4A3 ELAC2 ELANE ELMOD3 ELN ELOVL4 ELOVL5 ELP4 EMD ENG ENTPD1 ENTREP1 EOGT EP300 EPCAM EPM2A EPS8 EPS8L2 ERCC1 ERCC2 ERCC3 ERCC4 ERCC5 ERCC6 ERCC8 ERF ERLIN1 ERLIN2 ESCO2 ETFDH EVC EXT1 EXT2 EYA1 EYS F10 F12 F13A1 F13B F2 F5 F8 F9 FAH FAM161A FANCA FANCB FANCC FANCD2 FANCE FANCF FANCG FANCI FANCL FANCM FBN1 FBN2 FECH FGF10 FGF12 FGF14 FGF9 FGFR2 FGFR3 FH FHL1 FHL2 FIG4 FKBP10 FKBP14 FKBP1B FKRP FKTN FLCN FLNA FMO3 FOLR1 FOXC1 FOXD4 FOXF1 FOXG1 FOXH1 FOXI1 FOXL2 FOXP1 FOXRED1 FSCN2 FTCD FXN FZD4 G6PC3 G6PD GAA GAD1 GALC GATA3 GATA4 GATA5 GATA6 GATAD1 GBA2 GCDH GCH1 GCK GDF1 GDF2 GDF5 GDNF GFAP GFER GFI1 GFM1 GFRA1 GFRA2 GFRA3 GFRA4 GH1 GHR GHSR GJA5 GJB1 GLA GLB1 GLI3 GLRA1 GLRB GNA11 GNAQ GNPTAB GPD1L GPHN GPR143 GRHL2 GRID2 GRN GRXCR2 GSDME GUCA1A GUCA1B GUCY2D GUSB HAND2 HAX1 HBA1 HBA2 HBB HDAC8 HEXA HFE HK1 HLCS HMBS HMGCL HNF1A HNF1B HNF4A HOMER2 HOXA1 HOXA13 HPS1 HPS3 HPS4 HPS5 HPS6 HRAS HSPB3 HSPB8 HSPD1 HSPG2 IBA57 IDS IDUA IFITM5 IFRD1 IGF1R IGHMBP2 IKBKG IMPDH1 INPP5E INS INVS IRX4 ISL1 ITPR1 IVD JAG1 JUP KANSL1 KBTBD13 KCNA1 KCNC3 KCND2 KCNE1 KCNE5 KCNH2 KCNK17 KCNK3 KCNQ1 KCNQ3 KCNQ4 KCTD7 KIAA0586 KIF1C KIF5A KIFBP KIT KLC2 KLC4 KLF11 KMT2A KMT2D KRAS KRIT1 L1CAM LAMA2 LAMA4 LAMB2 LCA5 LDB3 LDLR LDLRAP1 LEFTY2 LIAS LIPA LMBR1 LMNA LRAT LRP5 LRPPRC LRRK2 LTBP2 LYST LZTR1 MADD MAN2B1 MAP2K1 MAT1A MAX MBD5 MBL2 MC1R MCCC1 MCCC2 MCM2 MCTP2 MECP2 MED12 MED13L MED17 MEF2A MEF2C MEFV MEN1 MERTK MET MFAP5 MFRP MFSD8 MIB1 MID1 MITF MKKS MKS1 MLC1 MLH1 MLYCD MMAA MMADHC MPDZ MPZ MRE11 MRPL3 MRPL44 MRPS16 MRPS22 MSH2 MSH6 MSTN MTM1 MTO1 MTPAP MTTP MUTYH MVK MYBPC3 MYH11 MYH14 MYH6 MYH7 MYH9 MYL2 MYO3A MYO6 MYO7A MYOC MYOG MYOM1 MYOT MYPN NAGLU NBN NDP NDUFS1 NDUFS2 NDUFS4 NDUFS7 NDUFS8 NDUFV1 NEB NEBL NEUROD1 NEXN NF1 NF2 NIPBL NKX2-1 NKX2-5 NKX2-6 NLGN3 NLGN4X NLRP3 NMNAT1 NNT NOD2 NODAL NOG NOS1AP NOTCH2 NOTCH3 NPC1 NPHP1 NPHP3 NPHP4 NPHS1 NPHS2 NR2E3 NR3C2 NRAS NRG1 NRG3 NRL NRTN NRXN1 NSD1 NT5C2 OAT OBSCN OBSL1 OCA2 OFD1 OPA1 OPHN1 OSBPL2 OTOG OTOGL P2RX2 P3H1 PAFAH1B1 PAH PALB2 PAPSS2 PARK7 PAX3 PAX4 PAX6 PCARE PCCA PCCB PCDH15 PCDH19 PDCD10 PDE6A PDE6B PDE6C PDGFRA PDHA1 PDX1 PDYN PDZD7 PEX7 PGAP1 PHKA1 PHOX2B PHYH PIK3R5 PINK1 PITX1 PITX2 PKD1 PKD2 PKHD1 PKP1 PKP2 PKP4 PLEC PLEKHG4 PLEKHG5 PLN PLOD1 PLOD2 PLP1 PMM2 PMP22 PMS2 PNKP PNPLA2 PNPT1 POLD1 POLE POLG POLG2 POLH POLR1C POLR1D POMGNT1 POMT1 POMT2 PORCN POU1F1 POU3F4 POU4F3 PPIB PPOX PPT1 PRCD PRDM16 PRDM5 PRKAR1A PRKCG PRKG1 PRKN PROM1 PRPF3 PRPF31 PRPF8 PRPH2 PRPS1 PRRT2 PRSS1 PSEN1 PSEN2 PSPN PSTPIP1 PTCH1 PTEN PTPN11 PTS PUS1 PYGM RAB28 RAB7A RAD21 RAD51C RAD51D RAF1 RANGRF RASA1 RASA2 RAX2 RB1 RBM20 RBM8A RBP3 RBPJ RD3 RDH12 RECQL4 REEP2 RELN RET RGR RHO RIPOR2 RIT1 RLBP1 ROM1 ROR1 RP1 RP1L1 RP2 RP9 RPE65 RPGR RPGRIP1 RPGRIP1L RRAS RRM2B RS1 RTN2 RYR1 RYR2 S1PR2 SACS SAG SALL1 SALL4 SAMD11 SBDS SCAPER SCN1A SCN2B SCN3B SCN5A SCNN1A SCNN1B SCO1 SCO2 SDHA SDHAF1 SDHAF2 SDHB SDHC SDHD SEC23B SEMA3A SEMA3C SEMA3D SEMA3E SERPINA1 SERPINA10 SERPINC1 SERPINF1 SERPING1 SERPINH1 SETX SF3B4 SGCA SGCB SGCD SGCE SGCG SGSH SH2D1A SH3TC2 SHOC2 SHOX SIL1 SIX1 SIX5 SKI SLC12A1 SLC17A8 SLC19A3 SLC1A3 SLC22A4 SLC22A5 SLC25A20 SLC25A3 SLC25A4 SLC26A4 SLC2A1 SLC2A2 SLC34A1 SLC3A1 SLC45A2 SLC4A1 SLC5A7 SLC6A5 SLC7A9 SLC9A6 SLMAP SLX4 SMAD1 SMAD4 SMAD6 SMAD9 SMARCA4 SMARCB1 SMARCE1 SMC1A SMC3 SMPX SNCA SNRNP200 SOD1 SOS2 SOX10 SOX11 SP7 SPEG SPG7 SPINK1 SPRED1 SPTBN2 SRY STAP1 STAT3 STK11 STXBP2 SURF1 SYNE1 SYNE2 SYNE4 SYT14 TAB2 TACO1 TARDBP TAT TBC1D24 TBX1 TBX15 TBX19 TBX20 TBX3 TBX5 TCAP TCF4 TCF7L2 TCOF1 TCTN2 TDP1 TECPR2 TEK TERT TFAP2B TFG TGDS TGFB1 TGFB2 TGFBR1 TGFBR2 TGM1 TGM6 THBD THPO THRB TIMP3 TJP2 TK2 TMEM132E TMEM216 TMEM38B TMEM67 TMEM70 TNFRSF1A TNNC1 TNNI3 TNNI3K TNNT1 TNNT2 TNXB TOPBP1 TOPORS TOR1A TOR1AIP1 TP53 TPM1 TPM2 TPM3 TPP1 TRAPPC9 TRDN TRIM63 TRMU TRPS1 TSC1 TSFM TSHR TSPAN12 TSPEAR TTBK2 TTN TTPA TTR TUBA1A TUBB4A TUFM TULP1 TWIST1 TXNRD2 TYR UBE3A UGT1A1 UNC119 UNC13D UPF3B UQCRB UROC1 UROD UROS USB1 USH1C USH1G USH2A USP8 VCAN VCL VCP VHL VPS13A VPS45 WAS WASHC5 WBP2 WDR48 WFS1 WHRN WNK1 WNK4 WNT1 WNT3 WNT5A WNT7A WT1 XK XPA XPC XRCC2 YWHAE ZDHHC9 ZEB2 ZFPM2 ZIC3 ZNF408 ZNF469 ZNF592
Column: 12967_2025_6069_MOESM7_ESM.xlsx-D2-Gen_symbol

Genes (1391): AARS1 ABAT ABCA1 ABCA4 ABCB7 ABCC6 ABCC9 ABCD1 ABHD12 ABL1 ACE ACO2 ACOX1 ACTA1 ACTA2 ACTB ACTC1 ACTG1 ACTN2 ACTN4 ACVR1 ACVR2B ACVRL1 ADA2 ADAM9 ADAMTS10 ADAMTS2 ADAMTSL4 ADAR ADCY1 ADCY10 ADCY6 ADGRA3 ADGRG1 ADGRG6 ADGRV1 ADNP ADSL ADSS1 AFG3L2 AGBL5 AGPAT2 AGRN AGT AGTR1 AGXT AHI1 AHNAK2 AIFM1 AIPL1 AKAP9 ALAD ALDH18A1 ALDH1A3 ALDH3A2 ALDH7A1 ALG13 ALG14 ALG2 ALG9 ALMS1 ALS2 AMPD1 AMPD2 ANG ANK2 ANKRD1 ANKRD11 ANO10 ANO5 ANOS1 ANXA11 AP2S1 AP3B1 AP4B1 AP4E1 AP4M1 AP4S1 AP5Z1 APC APOA1 APOB APOE APRT APTX AR ARFGEF2 ARHGAP24 ARHGAP31 ARHGEF10 ARHGEF15 ARHGEF9 ARID1A ARID1B ARL2BP ARL3 ARL6 ARSA ARSG ARTN ASAH1 ASCC1 ASPH ASPM ATAD3A ATF6 ATL1 ATL3 ATM ATP13A2 ATP1A1 ATP1A2 ATP1A3 ATP2A1 ATP2A2 ATP2B2 ATP2B4 ATP6V0A4 ATP6V1B1 ATP7A ATP7B B3GAT3 B3GLCT B4GALNT1 B4GAT1 B9D1 B9D2 BACE2 BAG3 BAP1 BBS1 BBS10 BBS12 BBS2 BBS4 BBS5 BBS7 BBS9 BCKDK BCOR BCS1L BDP1 BEAN1 BEST1 BHLHA9 BICD2 BIN1 BLM BMP1 BMPR1A BMPR1B BMPR2 BRAF BRCA1 BRCA2 BRIP1 BSCL2 BSND BTK C19orf12 C1QTNF5 C3 CA2 CA4 CABP2 CACNA1A CACNA1B CACNA1C CACNA1D CACNA1F CACNA1G CACNA1H CACNA1S CACNA2D1 CACNA2D4 CACNB2 CACNB4 CALM1 CALM2 CALM3 CALR3 CANT1 CAPN3 CAPN5 CAPRIN1 CASK CASQ1 CASQ2 CASR CAV1 CAV3 CAVIN1 CBL CBS CC2D2A CCDC50 CCDC78 CCDC88C CCM2 CCT5 CD151 CD164 CD2AP CD46 CDC14A CDC73 CDH1 CDH23 CDH3 CDHR1 CDK4 CDKL5 CDKN1B CDKN2A CEP250 CEP290 CEP78 CERKL CFAP20 CFAP276 CFAP410 CFAP418 CFB CFC1 CFH CFHR1 CFHR3 CFHR5 CFL2 CFTR CHAT CHCHD10 CHD2 CHD7 CHD8 CHEK2 CHKB CHM CHMP2B CHRNA1 CHRNA2 CHRNA4 CHRNB1 CHRNB2 CHRND CHRNE CHRNG CHST14 CHST3 CIB2 CISD2 CITED2 CLCN1 CLCN4 CLCN5 CLCNKA CLCNKB CLDN14 CLDN16 CLDN19 CLIC5 CLN3 CLRN1 CLTCL1 CNBP CNGA1 CNGA3 CNGB1 CNGB3 CNNM4 CNTN1 CNTNAP1 CNTNAP2 COCH COL10A1 COL11A1 COL11A2 COL12A1 COL13A1 COL1A1 COL1A2 COL25A1 COL2A1 COL3A1 COL4A1 COL4A3 COL4A4 COL4A5 COL4A6 COL5A1 COL5A2 COL6A1 COL6A2 COL6A3 COL7A1 COL9A1 COL9A2 COL9A3 COLQ COQ4 COQ7 COQ8A COQ8B COX6A1 CPA6 CPAP CPLANE1 CPOX CPT1C CRB1 CRB2 CREBBP CRELD1 CRIPTO CRPPA CRTAP CRX CRYAB CSNK1G1 CSPP1 CSRP3 CSTB CTDP1 CTNNA1 CTNNA3 CTNS CUBN CUL3 CWC27 CYLD CYP11B2 CYP1B1 CYP24A1 CYP27A1 CYP2U1 CYP4V2 CYP7B1 DAG1 DCAF8 DCDC2 DCTN1 DCX DDB2 DDHD1 DDHD2 DEAF1 DES DGAT2 DGUOK DHCR7 DHDDS DHODH DHTKD1 DIAPH1 DICER1 DKC1 DLL4 DMD DMP1 DMXL2 DNAJB11 DNAJB2 DNAJB4 DNAJB6 DNM1 DNM1L DNM2 DNMT1 DNMT3B DOCK6 DOK7 DPAGT1 DPM1 DPM2 DPM3 DPP6 DRAM2 DSG2 DSP DSPP DST DTNA DVL1 DYNC1H1 DYNC2H1 DYSF DZIP1L ECE1 ECEL1 EDA EDARADD EDN3 EDNRA EDNRB EEF1A2 EEF2 EFEMP1 EFEMP2 EFHC1 EGR2 EHMT1 EIF2AK4 EIF2B5 EIF4A3 ELMOD3 ELN ELOVL4 ELOVL5 ELP1 ELP4 EMD ENG ENPP1 ENTPD1 ENTREP1 EOGT EP300 EPCAM EPM2A EPS8 EPS8L2 ERBB3 ERBB4 ERCC1 ERCC2 ERCC3 ERCC4 ERCC5 ERCC6 ERCC8 ERF ERLIN1 ERLIN2 ESCO2 ESPN ESRRB EVC EXOSC3 EXOSC8 EXT1 EXT2 EYA1 EYA4 EYS F10 F13A1 F13B F2 F5 F8 F9 FA2H FAM111B FAM161A FAM20A FAT1 FBLN5 FBN1 FBN2 FBXO38 FECH FGD4 FGF10 FGF12 FGF14 FGF23 FGF9 FGFR1 FGFR2 FGFR3 FHL1 FIG4 FKBP10 FKBP14 FKBP1B FKRP FKTN FLCN FLNA FLNC FLVCR1 FN1 FOXC1 FOXF1 FOXG1 FOXH1 FOXI1 FOXL2 FRAS1 FSCN2 FUS FXN FXR1 FZD4 G6PD GAA GABRA1 GABRB3 GABRG2 GAD1 GAMT GAN GANAB GARS1 GATA3 GATA4 GATA5 GATA6 GATM GBA2 GBF1 GDAP1 GDF1 GDF2 GDF5 GDNF GFAP GFER GFPT1 GFRA1 GFRA2 GFRA3 GFRA4 GGPS1 GH1 GHR GHSR GIPC3 GJA1 GJA5 GJB1 GJB2 GJB3 GJB6 GJC2 GLDN GLE1 GLI3 GLRA1 GLRB GMPPB GNA11 GNAQ GNAT1 GNAT2 GNB4 GNE GOSR2 GPD1L GPHN GPR143 GPR179 GPSM2 GREB1L GRHL2 GRHPR GRID2 GRIN2A GRIN2B GRIP1 GRK1 GRM6 GRXCR1 GRXCR2 GSDME GUCA1A GUCA1B GUCY2D HACD1 HAND2 HARS1 HBA1 HBA2 HBB HCN1 HCN4 HDAC8 HEXB HFE HGF HINT1 HK1 HMBS HNF1A HNRNPA1 HNRNPA2B1 HNRNPDL HNRNPU HOGA1 HOMER2 HOXA1 HOXA13 HOXD10 HPS1 HPS3 HPS4 HPS5 HPS6 HRAS HSPB1 HSPB3 HSPB8 HSPD1 HSPG2 IBA57 IDH3B IFITM5 IFRD1 IFT140 IFT172 IFT27 IFT80 IGF1R IGHMBP2 ILDR1 IMPDH1 IMPG1 IMPG2 INF2 INPP5E INPP5K INVS IQCB1 IQSEC2 IRX4 ISCU ISL1 ITGA7 ITPR1 ITPR3 JAG1 JPH2 KANSL1 KARS1 KBTBD13 KCNA1 KCNA5 KCNC3 KCND3 KCNE1 KCNE2 KCNE3 KCNH2 KCNH5 KCNJ1 KCNJ10 KCNJ11 KCNJ13 KCNJ18 KCNJ2 KCNJ5 KCNJ8 KCNK3 KCNMA1 KCNQ1 KCNQ2 KCNQ3 KCNQ4 KCNT1 KCNV2 KCTD7 KDM5C KDM6A KIAA0586 KIAA1549 KIF11 KIF14 KIF1A KIF1B KIF1C KIF21A KIF26B KIF5A KIFBP KIT KLC2 KLC4 KLHL3 KLHL40 KLHL41 KLHL7 KLHL9 KMT2A KMT2D KRAS KRIT1 KY L1CAM LAMA1 LAMA2 LAMA5 LAMB2 LAMP2 LARGE1 LCA5 LDB3 LDLR LDLRAP1 LEFTY2 LGI1 LHFPL5 LIG4 LIMS2 LIPA LITAF LMBR1 LMNA LMOD3 LMX1B LOXHD1 LPL LRAT LRMDA LRP4 LRP5 LRP6 LRRK2 LRSAM1 LRTOMT LTBP2 LYST LZTR1 MAB21L2 MAGED2 MAK MAP2K1 MAP2K2 MAP3K20 MAPT MARS1 MARVELD2 MAT1A MATR3 MAX MBL2 MC1R MCM2 MCPH1 MCTP2 MECP2 MED12 MED13L MED17 MED25 MEFV MEGF10 MEN1 MERTK MET MFAP5 MFN2 MFRP MFSD8 MIB1 MID1 MITF MKKS MKS1 MLC1 MLH1 MME MOCOS MOCS1 MOCS2 MORC2 MPDZ MPV17 MPZ MRE11 MSH2 MSH6 MSRB3 MSTN MTHFR MTM1 MTMR2 MTOR MTPAP MTRFR MTTP MUC1 MUSK MUTYH MYBPC1 MYBPC3 MYF6 MYH11 MYH14 MYH2 MYH3 MYH6 MYH7 MYH8 MYH9 MYL1 MYL2 MYL3 MYLK MYLK2 MYO15A MYO18B MYO1E MYO3A MYO6 MYO7A MYO9A MYOC MYOG MYOT MYOZ2 MYPN NAGLU NALCN NBN NDE1 NDP NDRG1 NDUFA1 NEB NEDD4L NEFH NEFL NEK1 NEK8 NF1 NF2 NGF NHERF1 NHLRC1 NIPA1 NIPBL NKX2-1 NKX2-5 NKX2-6 NMNAT1 NODAL NOG NOS1AP NOTCH1 NOTCH2 NOTCH3 NPC1 NPHP1 NPHP3 NPHP4 NPHS1 NPHS2 NPPA NR2E3 NR2F1 NR3C2 NRAS NRG1 NRG3 NRL NRTN NRXN1 NSD1 NSUN2 NT5C2 NTRK1 NUP93 NYX OAT OBSL1 OCA2 OCRL OFD1 OPA1 OPA3 OPTN ORAI1 OSBPL2 OSGEP OTOA OTOF OTOG OTOGL OTX2 P2RX2 P3H1 PAFAH1B1 PALB2 PAPSS2 PARK7 PAX2 PAX3 PAX6 PAX7 PCARE PCDH15 PCDH19 PCSK9 PDCD10 PDE6A PDE6B PDE6C PDE6G PDGFRA PDK3 PDLIM3 PDYN PDZD7 PEX1 PEX10 PEX12 PEX2 PEX26 PEX5 PEX6 PFN1 PHF6 PHOX2B PIEZO2 PIGA PIGL PIGN PIGQ PIK3R5 PINK1 PIP5K1C PITPNM3 PITX1 PITX2 PJVK PKD1 PKD2 PKHD1 PKP1 PKP2 PKP4 PLCB1 PLCE1 PLEC PLEKHG4 PLEKHG5 PLOD1 PLOD2 PLP1 PMP2 PMP22 PMS2 PNKP PNPLA2 PNPLA6 PNPO PNPT1 POC1B PODXL POGLUT1 POGZ POLD1 POLE POLG POLG2 POLH POLR1C POLR1D POMGNT1 POMGNT2 POMK POMT1 POMT2 POPDC1 POPDC3 PORCN POU1F1 POU3F4 POU4F3 PPIB PPOX PPT1 PRCD PRDM12 PRDM13 PRDM5 PREPL PRICKLE1 PRICKLE2 PRKAG2 PRKAR1A PRKCG PRKCSH PRKG1 PRKN PROM1 PRPF3 PRPF31 PRPF4 PRPF6 PRPF8 PRPH PRPH2 PRPS1 PRRT2 PRSS1 PRUNE1 PRX PSEN1 PSEN2 PSMB8 PSPN PTCH1 PTEN PTPN11 PTPRQ PTRH2 PUS1 PYGM PYROXD1 QARS1 RAB28 RAB7A RAD21 RAD51C RAD51D RAF1 RAI1 RAPSN RASA1 RASA2 RAX RAX2 RB1 RBFOX1 RBM7 RBM8A RBP3 RBPJ RCBTB1 RD3 RDH12 RDH5 RDX RECQL4 REEP1 REEP2 REEP6 RELN REN RET RETREG1 RGR RHO RIMS1 RIPOR2 RIT1 RLBP1 ROM1 ROR1 RP1 RP1L1 RP2 RP9 RPE65 RPGR RPGRIP1 RPGRIP1L RPH3A RRM2B RS1 RTN2 RTN4IP1 RYR1 RYR2 S1PR2 SACS SAG SALL1 SALL4 SAMD11 SBDS SBF1 SBF2 SCAPER SCARB2 SCN10A SCN11A SCN1A SCN1B SCN2A SCN2B SCN3A SCN3B SCN4A SCN4B SCN5A SCN8A SCN9A SCNN1A SCNN1B SCNN1G SCO2 SDCCAG8 SDHA SDHAF1 SDHAF2 SDHB SDHC SDHD SEC23B SEC61A1 SEC63 SELENON SEMA3A SEMA3C SEMA3D SEMA3E SEMA4A SEPTIN9 SERPINA1 SERPINA10 SERPINB6 SERPINC1 SERPINF1 SERPINH1 SETX SF3B4 SGCA SGCB SGCD SGCE SGCG SGPL1 SH2D1A SH3TC2 SHOC2 SHOX SIGMAR1 SIL1 SIX1 SIX5 SKI SLC12A1 SLC12A3 SLC12A6 SLC16A2 SLC17A8 SLC18A3 SLC1A3 SLC22A12 SLC22A4 SLC24A1 SLC24A5 SLC25A1 SLC25A12 SLC25A19 SLC25A22 SLC25A4 SLC25A46 SLC26A1 SLC26A2 SLC26A4 SLC26A5 SLC2A1 SLC2A10 SLC2A9 SLC33A1 SLC34A1 SLC34A3 SLC38A8 SLC45A2 SLC4A1 SLC52A2 SLC52A3 SLC5A7 SLC6A5 SLC7A14 SLX4 SMAD1 SMAD3 SMAD4 SMAD6 SMAD9 SMARCA2 SMARCA4 SMARCAL1 SMARCB1 SMARCE1 SMC1A SMC3 SMPX SNAP25 SNRNP200 SNTA1 SOD1 SORD SOS1 SOS2 SOX10 SOX2 SP7 SPART SPAST SPATA7 SPEG SPG11 SPG21 SPG7 SPINK1 SPRED1 SPTAN1 SPTBN2 SPTBN4 SPTLC1 SPTLC2 SQSTM1 SRPX2 SRY ST3GAL3 ST3GAL5 STAC3 STAP1 STIL STIM1 STK11 STRA6 STRC STXBP1 SURF1 SVIL SYN1 SYNE1 SYNE2 SYNE4 SYT14 SYT2 TAB2 TARDBP TBC1D24 TBK1 TBX1 TBX15 TBX19 TBX20 TBX3 TBX5 TCAP TCF4 TCF7L2 TCOF1 TCTN2 TDP1 TECPR2 TECTA TEK TENM3 TERT TFAP2B TFG TGDS TGFB1 TGFB2 TGFB3 TGFBR1 TGFBR2 TGFBR3 TGM1 TGM6 THBD THPO THRB TIA1 TIMP3 TJP2 TK2 TMC1 TMEM107 TMEM126A TMEM132E TMEM216 TMEM231 TMEM38B TMEM43 TMEM67 TMIE TMPO TMPRSS3 TNNI2 TNNI3 TNNI3K TNNT1 TNNT3 TNPO3 TNXB TOPBP1 TOPORS TOR1A TOR1AIP1 TP53 TPM2 TPM3 TPRN TRAPPC11 TRDN TRIM2 TRIM32 TRIM63 TRIOBP TRIP4 TRPC6 TRPM1 TRPM4 TRPS1 TRPV4 TSC1 TSC2 TSEN54 TSHR TSPAN12 TSPEAR TTBK2 TTC21B TTC8 TTLL5 TTN TTPA TTR TUBA1A TUBA4A TUBB3 TUBB4A TULP1 TWIST1 TWNK TYMP TYR TYRP1 UBA1 UBA5 UBE3A UBQLN2 UGT1A1 UMOD UNC119 UNC13A UNC45B UROD UROS USH1C USH1G USH2A USP8 VAMP1 VAPB VCAN VCL VCP VDR VHL VIPAS39 VMA21 VPS13A VPS13B VPS33B VRK1 VSX2 VWF WASHC5 WBP2 WDR19 WDR48 WDR62 WFS1 WHRN WNK1 WNK4 WNT1 WNT3 WNT5A WNT7A WT1 XDH XK XPA XPC XRCC2 YARS1 YWHAE ZBTB42 ZC4H2 ZDHHC9 ZEB2 ZFHX2 ZFPM2 ZFYVE26 ZFYVE27 ZIC3 ZNF408 ZNF469 ZNF592
Column: 12967_2025_6069_MOESM7_ESM.xlsx-D3-Gen

Genes (5): CFTR RPE65 RPGR SHOX SLC2A1
Column: 12967_2025_6069_MOESM12_ESM.xlsx-Clinical_Outcome-Unnamed_1

Paper: PMC11748347 (part 2 of 2)
